Source: Rummagene, which extracts columns of genes from supplementary tables. Genes are given as human symbols even where the study used another organism, and not in the table's order.

Genes (18): ATM ATR BLM BRCA1 BRCA2 CHEK2 ERCC1 MGMT MLH1 MRE11 OGG1 PARP1 PTEN RAD50 RAD51D TP53 WRN XRCC1
Column: cancers-13-03819.nxml--DDR_Proteins
Caption: are related to familial cancer predispositions through diverse somatic mutations or inactivating germline mutations (**Table 1**)  DDR-proteins mutations associated to various cancersATMATRCHK2APC-C/CDH1PTENP53DNA repair proteinsKu70/Ku80DNA-PKNBS1MRE11RAD50BRCA1BRCA2PALB2/FANCNFANCA, FANCBFANCO/RAD51CRAD51DBLMWRNERCC1XPA, XPCXPD/ERCC2XPG/ERCC5OGG1PARP1XRCC1MLH1MSH2, MSH6MGMT

Paper: PMC8345162
